Source: Rummagene, which extracts columns of genes from supplementary tables. Genes are given as human symbols even where the study used another organism, and not in the table's order.

Genes (29): ABCA7, AKT2, CD14, CD86, CD8A, CD8B, CXCR3, DAP3, EOMES, FPR1, GRB2, GTPBP10, GZMB, KLRC1, MRPL19, MRPL33, MRPL46, MRPS31, MRPS9, NDUFB8, NRAS, PIK3CA, PNPT1, PRF1, RAF1, S100A8, SDHB, TBX21, TLR4
Column: pbio.3002702.s002.pdf-0-COX4I1

Genes (24): ABCA7, ALAS2, ALDH4A1, CCR7, CD14, CD2, CD28, CD48, COX7B, EOMES, FPR1, MRPL24, NDUFA1, NDUFA11, NDUFA8, NDUFB10, NOP53, PABPC1, PET117, RAF1, S100A8, SDHB, TLR4, ZAP70
Column: pbio.3002702.s002.pdf-0-EEF2

Genes (21): ABCB1, ABCB11, ABCB4, ABCG8, ALDH4A1, C1QA, C1QB, C8A, C8B, CD14, CD4, CD8A, CXCR3, CYP1A2, CYP3A4, GZMB, IFNG, RSAD2, SLC46A1, SLC5A6, TF
Column: pbio.3002702.s002.pdf-0-CD28

Genes (25): CD226, CD247, CD28, CD8A, COX6B1, COX7B, CTCF, EEF1G, FBL, HRAS, IFNG, MRE11, MRPL33, NDUFA1, NDUFA11, NDUFA8, NDUFS1, NDUFS7, NPM1, PABPC1, RAF1, STAT4, TBX21, UQCR10, ZAP70
Column: pbio.3002702.s002.pdf-0-EEF2_1

Genes (21): AR, ARX, C1QA, CD86, CHRM5, CPM, DCX, GAD2, HCN4, ISG15, KCNQ4, NAV1, OLIG2, OPRM1, QRFPR, RLN3, SLC19A3, SLC25A20, SLC27A2, TF, USP18
Column: pbio.3002702.s002.pdf-1-TNF

Genes (21): CCR7, CD2, CD28, CD8A, CTCF, DMD, EEF1A1, EOMES, GZMH, IFNG, KCNQ4, NACA, NOP53, PABPC1, PDCD1, SLC52A3, SLC7A9, TBX21, TNF, TP63, WNT3A
Column: pbio.3002702.s002.pdf-1-CD48

Genes (16): C1QA, CCL20, CD2, CD209, CD4, CD86, CDC42, COL4A2, CSF3, GZMB, ISG15, STAT4, TLR2, TLR4, TLR5, TREM1
Column: pbio.3002702.s002.pdf-1-HUWE1

Genes (154): ACTN1, ACTN2, ACTN3, ACTN4, C1QA, C1QB, C1QC, C1R, C1S, C2, C3, C4A, C4B, C5, C6, C7, C8A, C8B, C8G, C9, CD28, CD40, CD40LG, CD80, CD86, CR2, CRP, CTLA4, CTSG, DNASE1, DNASE1L3, ELANE, FCGR1A, FCGR2A, FCGR2B, FCGR2C, FCGR3A, FCGR3B, GRIN2A, GRIN2B, H2AB1, H2AB2, H2AB3, H2AC1, H2AC11, H2AC12, H2AC13, H2AC14, H2AC15, H2AC16, H2AC17, H2AC18, H2AC19, H2AC20, H2AC21, H2AC25, H2AC4, H2AC6, H2AC7, H2AC8, H2AJ, H2AX, H2AZ1, H2AZ2, H2BC1, H2BC10, H2BC11, H2BC12, H2BC12L, H2BC13, H2BC14, H2BC15, H2BC17, H2BC18, H2BC21, H2BC26, H2BC3, H2BC4, H2BC5, H2BC6, H2BC7, H2BC8, H2BC9, H2BK1, H2BW1, H2BW2, H3-3A, H3-3B, H3-4, H3-5, H3C1, H3C10, H3C11, H3C12, H3C13, H3C14, H3C15, H3C2, H3C3, H3C4, H3C6, H3C7, H3C8, H3Y1, H3Y2, H4C1, H4C11, H4C12, H4C13, H4C14, H4C15, H4C16, H4C2, H4C3, H4C4, H4C5, H4C6, H4C7, H4C8, H4C9, HLA-DMA, HLA-DMB, HLA-DOA, HLA-DOB, HLA-DPA1, HLA-DPB1, HLA-DQA1, HLA-DQA2, HLA-DQB1, HLA-DRA, HLA-DRB1, HLA-DRB3, HLA-DRB4, HLA-DRB5, IFNG, IGH, IL10, IRF5, MACROH2A1, MACROH2A2, PDCD1, PTPN22, RO60, SNRPB, SNRPD1, SNRPD3, SSB, STAT4, TLR5, TLR7, TNF, TREX1, TRIM21, ZNF423
Column: pbio.3002702.s007.xlsx-SupplementaryTable2_SLE_suscept-Table_S2_SLE_susceptable_genes_obtained_from_from_KEGG_pathway_hsa05322_and_KEGG_disease_H00080_databases

Genes (418): ABTB2, ADAM9, ADAR, AIDA, AKR7A2, ANKFY1, AP3M2, APOBEC3G, APOL1, APOL2, APOL3, APOL4, APOL6, ARAP2, ARID3A, ARID5B, ARL4A, ATP10A, ATP6V0A4, ATP6V0B, AUTS2, AVPR2, B2M, BAG1, BAK1, BANK1, BATF2, BAX, BBC3, BBX, BCL2, BCLAF1, BPGM, BRCA1, BST2, BTG1, C1R, C1S, CALD1, CALR, CASP1, CASP3, CASP4, CASP7, CASP8, CCDC91, CCL2, CCL5, CCL7, CCNYL1, CCRL2, CD164, CD274, CD38, CD40, CD47, CD69, CD74, CD80, CD86, CDK1, CDKN1A, CDKN1B, CEACAM1, CEBPD, CFB, CFH, CGAS, CIITA, CLIC4, CMKLR1, CMPK2, CMTR1, CNP, COL16A1, CSF1, CSF2RB, CSRP3, CTR9, CX3CL1, CXCL10, CXCL11, CXCL9, CYB561D2, CYCS, CYP24A1, DCK, DDIT4, DDX1, DDX17, DDX21, DDX60, DHX58, DNAJC2, DTX3L, E2F2, EHD4, EIF2AK2, EIF2B1, EIF3A, EIF4E3, ELF1, ELK4, EPRS1, EPS15, EPSTI1, ETS2, ETV7, FAM111A, FAS, FCGR1A, FGL2, FOSL1, FPR1, FUBP1, GBP1, GBP2, GBP3, GBP4, GBP5, GBP6, GBP7, GCH1, GIMAP7, GMFB, GMPR, GOLGA4, GOLM1, GPR18, GZMA, HADH, HADHB, HELZ2, HERC5, HERC6, HIF1A, HK2, HLA-A, HLA-B, HLA-C, HLA-DMA, HLA-DPA1, HLA-DQA1, HLA-DQB1, HLA-DRB1, HLA-DRB3, HLA-DRB4, HLA-DRB5, HLA-E, HLA-F, HLA-G, HPSE, HSD17B11, HSH2D, ICAM1, IDO1, IFI16, IFI27, IFI30, IFI35, IFI44, IFI44L, IFI6, IFIH1, IFIT1, IFIT2, IFIT3, IFIT5, IFITM1, IFITM2, IFITM3, IFNAR2, IL10RA, IL12RB2, IL15, IL15RA, IL18BP, IL1RN, IL23A, IL2RB, IL4R, IL6, IL7, IQGAP1, IRF1, IRF2, IRF4, IRF5, IRF7, IRF8, IRF9, ISG15, ISG20, ISOC1, ITGA2, ITGA4, ITGB7, JADE2, JAK2, KLK3, KLRK1, KPTN, LAMP3, LAP3, LAT, LATS2, LCP2, LGALS3BP, LGALS9, LILRB1, LIPA, LIPG, LPAR6, LY6E, LYSMD2, MAP1B, MAP3K10, MAP3K14, MARCHF1, MAX, MIA3, MLKL, MMP25, MOV10, MS4A4A, MS4A6A, MT2A, MTHFD2, MVB12A, MVP, MX1, MX2, MXD4, MYD88, MYO1G, NAMPT, NAP1L1, NCOA3, NCOA7, NFKB1, NFKBIA, NLRC5, NMI, NOD1, NOS2, NR4A3, NT5C3A, NUB1, NUP93, NUP98, OAS1, OAS2, OAS3, OASL, OGFR, P2RY14, P2RY6, PANK2, PARP1, PARP11, PARP12, PARP14, PARP4, PARP9, PCGF5, PDE4B, PDXK, PELI1, PFKP, PHB1, PHF11, PIAS4, PIK3AP1, PIM1, PLA1A, PLA2G4A, PLAAT4, PLAUR, PLOD2, PLSCR1, PMAIP1, PML, PNP, PNPT1, POLR2B, PPA1, PPM1K, PPP3CA, PPP5C, PRAF2, PRAME, PRKCQ, PROCR, PSMA2, PSMA3, PSMB10, PSMB2, PSMB8, PSMB9, PSME1, PSME2, PTGS2, PTPN1, PTPN11, PTPN2, PTPN6, PYHIN1, RABL3, RAC3, RAPGEF6, RBBP4, RBCK1, RBM43, RBMX, RFC2, RHOC, RIGI, RIN2, RIPK1, RIPK2, RNASEL, RNF213, RNF31, RRP8, RSAD2, RTP4, SAMD9, SAMD9L, SAMHD1, SDC3, SDCBP, SECTM1, SELL, SELP, SEM1, SEPTIN4, SERPING1, SF3A1, SKP1, SLAMF7, SLC15A3, SLC25A28, SLC39A8, SLFN5, SMAD4, SMCHD1, SOCS1, SOCS3, SOD2, SP110, SPPL2A, SRI, SRP9, SRSF2, SSBP1, SSBP3, SSPN, ST3GAL5, ST8SIA4, STAT1, STAT2, STAT3, STAT4, SUN2, TAP1, TAPBP, TDRD7, TEAD1, TEAD4, TENT5A, TIPARP, TLK2, TMEM106A, TMEM140, TMEM176A, TMT1B, TNFAIP2, TNFAIP3, TNFAIP6, TNFSF10, TNIP3, TOR1B, TRAFD1, TRAPPC10, TREX1, TRIM14, TRIM21, TRIM22, TRIM25, TRIM26, TRIM5, TTYH2, TUBB, TXNIP, UBA7, UBD, UBE2D3, UBE2L6, UBE2Z, UPP1, USP18, USP25, VAMP5, VAMP8, VAT1, VCAM1, VCPIP1, VEGFC, WARS1, XAF1, XCL1, XRCC6, XRN1, ZBP1, ZC3HAV1, ZCCHC2, ZFP36L2, ZNFX1
Column: pbio.3002702.s008.xlsx-ISG-Table_S3_The_list_of_interferon-stimulated_genes_ISGs

Genes (131): ABCA8, ADA, ALDOA, APOBEC3A, BATF2, C1QA, C1QB, C1QC, C2, CCL19, CCL2, CCL20, CCL22, CCL3, CCL7, CCL8, CCRL2, CD1A, CD1B, CD1C, CD209, CD4, CD53, CD74, CD80, CD83, CFB, CLEC10A, CLEC4A, CLEC5A, CLEC9A, COA3, COX14, COX16, COX4I1, COX6A1, COX6B1, COX7A1, COX7A2L, COX7B, COX8A, CSF3, CXCL10, CXCL11, CXCL2, CXCL3, CXCL6, CXCL9, CYC1, CYP2A7, DDX60, DECR2, DHRS4, EBI3, ECHS1, ECSIT, EIF2AK2, FPR3, HCCS, HERC5, HLA-DMA, HLA-DMB, HLA-DPA1, HLA-DPB1, HLA-DQB1, HLA-DRA, HLA-DRB1, HLA-DRB5, HLA-G, HSD17B10, IDO1, IFI35, IFIH1, IFIT1, IFIT2, IFIT3, IFITM3, IFNA1, IFNA14, IFNA2, IFNA8, IFNB1, IL10RB, IL15, IL1B, IL27, IL6, IRF7, IRF8, ISCA2, ISG15, MCAT, MX1, MX2, NMI, OAS1, OAS2, OAS3, PARP14, PARP9, PET100, PLSCR1, PNPT1, PSMB8, PSMB9, RIGI, RSAD2, RTP4, SDHC, SDHD, SLC18A1, SLC46A1, SLC5A10, STAT1, STAT2, SUCLG1, SURF1, TICAM1, TLR7, TNF, TREM2, TRIM22, TXN2, UQCR10, UQCRB, UQCRC2, UQCRH, UQCRQ, USP18, VDAC1, XAF1
Column: pbio.3002702.s010.xlsx-gain-of-hubness-Table_S5a_Gain-of-hubness_genes

Genes (389): ABI3, ABRACL, ACTB, AIF1, ALDOA, ANKRD28, ANXA1, AP1S2, AP2S1, APOBEC3A, APRT, ARF6, ARL4A, ARL6IP4, ARPC1B, ATF3, ATOX1, ATP6V1F, ATP6V1G1, B2M, BAX, BLVRA, BST2, BTF3, C19orf53, CALM2, CARD16, CASP1, CCDC85B, CCL3, CD14, CD37, CD47, CD48, CD52, CD68, CD69, CD74, CD83, CD86, CD99, CDKN1A, CFD, CFL1, CFP, CHCHD10, CHLSN, CHMP1B, CHMP5, CIMAP1B, CIRBP, CLEC4A, CMPK2, COMMD6, CORO1A, COTL1, COX16, COX4I1, COX5B, COX6A1, COX6B1, COX6C, COX7B, COX7C, COX8A, COXFA4, CRIP1, CST3, CSTA, CTSS, CUTA, CXCR4, CYBA, CYCS, DDT, DRAP1, DUSP1, DUSP2, EDF1, EEF1A1, EEF1D, EIF1, EIF3E, EIF3K, EIF4A1, EIF4A2, EIF6, EMP3, EPSTI1, ERH, ERP29, EVL, FAM174C, FAU, FCER1G, FCGR3A, FCN1, FGL2, FKBP1A, FKBP2, FOS, FOSB, FTH1, FTL, FXYD5, G0S2, GADD45B, GBP1, GCH1, GIMAP4, GNLY, GPBAR1, GPX1, GPX4, GRN, GSTK1, GSTP1, H3-3B, HCST, HIGD2A, HINT1, HLA-A, HLA-B, HLA-C, HLA-DMA, HLA-DMB, HLA-DPA1, HLA-DPB1, HLA-DQB1, HLA-DRA, HLA-DRB1, HLA-DRB5, HMGN1, HMGN2, HMGN3, HNRNPA0, HNRNPA1, HNRNPDL, HSBP1, ICAM2, ID1, ID2, IDS, IER2, IER3, IFI27L2, IFI35, IFI44, IFI44L, IFI6, IFIT3, IFITM3, IL1B, IRF7, ISG15, ISG20, JUN, JUNB, KLF4, LAMTOR2, LAMTOR4, LAP3, LEPROTL1, LGALS1, LGALS2, LGALS3BP, LGALS9, LIMD2, LSM5, LSM6, LSM7, LST1, LY6E, LY86, LY96, LYSMD2, LYZ, MATR3, MRPL23, MRPL54, MS4A7, MT2A, MX1, NAAA, NACA, NAP1L1, NAPA, NBEAL1, NBPF10, NCF1, NDUFA11, NDUFA13, NDUFA3, NDUFB11, NDUFB2, NDUFB5, NDUFB7, NDUFS7, NDUFV2, NEDD8, NFKBIA, NFKBIZ, NICOL1, NINJ1, NKG7, NPC2, NPM1, NR4A1, NR4A2, NT5C3A, OAS1, OAS2, OAS3, OST4, PABPC1, PDCD6, PET100, PFDN4, PFDN5, PFN1, PGLS, PHACTR1, PLAC8, PLSCR1, POLD4, POLE4, POLR2L, POMP, PPDPF, PPIA, PPP1R15A, PRELID1, PRR13, PSAP, PSENEN, PSMA1, PSMA4, PSMB10, PSMB3, PSMB8, PSMB9, PSME1, PSME2, PTMA, PTP4A1, PYCARD, PYURF, RABGAP1L, RASGEF1B, RBX1, RGS2, RHOB, RHOC, RNASET2, RNF181, RNF213, RPL10, RPL10A, RPL11, RPL12, RPL13, RPL13A, RPL14, RPL15, RPL17, RPL18, RPL18A, RPL19, RPL21, RPL22, RPL23, RPL23A, RPL24, RPL26, RPL27, RPL27A, RPL28, RPL29, RPL3, RPL30, RPL31, RPL32, RPL34, RPL35, RPL35A, RPL36, RPL36AL, RPL37, RPL37A, RPL38, RPL39, RPL4, RPL41, RPL6, RPL7, RPL8, RPL9, RPLP0, RPLP1, RPLP2, RPS10, RPS12, RPS13, RPS14, RPS15, RPS15A, RPS16, RPS18, RPS19, RPS2, RPS20, RPS21, RPS23, RPS24, RPS25, RPS26, RPS27, RPS27A, RPS27L, RPS28, RPS29, RPS3, RPS3A, RPS4X, RPS5, RPS6, RPS7, RPS8, RPS9, RSL24D1, S100A10, S100A4, S100A6, SAMD9L, SAT1, SBDS, SCO2, SEC61G, SERF2, SGK1, SIK1, SLC25A6, SLIRP, SNRPB2, SNRPD2, SNRPE, SNRPG, SRSF3, SRSF5, SSR4, STAT1, STX11, SUB1, SUMO1, SUMO2, SUPT4H1, TAGAP, TBCA, TGFB1, TMEM123, TMEM176B, TMEM219, TMEM258, TMEM59, TMSB10, TMSB4X, TNFAIP3, TNFSF10, TNFSF13B, TOMM7, TPI1, TREX1, TYMP, TYROBP, U2AF1, UBA52, UBE2L6, UQCRB, UQCRQ, VAMP5, VAMP8, VPS29, WARS1, WDR74, WDR83OS, XAF1, XBP1, YBX1, ZNF90
Column: pbio.3002702.s010.xlsx-up-reg_DEG-Table_S5b_Up-regulated_DEG_in_SLE_myeloid_cells

Genes (203): ABCA7, ABI3, ACE, ADAM10, ADAM17, AGRN, APAF1, APBB1, APH1A, APH1B, APOE, APP, ATF6, ATP2A1, ATP2A2, ATP2A3, ATP5F1A, ATP5F1B, ATP5F1C, ATP5F1D, ATP5F1E, ATP5MC1, ATP5MC2, ATP5MC3, ATP5PB, ATP5PD, ATP5PF, ATP5PO, BACE1, BACE2, BAD, BID, BIN1, CACNA1C, CACNA1D, CACNA1F, CACNA1G, CACNA1S, CALM1, CALM2, CALM3, CALML3, CALML5, CALML6, CAPN1, CAPN2, CASP3, CASP7, CASP8, CASP9, CASS4, CCDC6, CD2AP, CD33, CDK5, CDK5R1, CHP1, CHP2, CLNK, CLU, COX4I1, COX4I2, COX5A, COX5B, COX6A1, COX6A2, COX6B1, COX6B2, COX6C, COX7A1, COX7A2, COX7A2L, COX7B, COX7B2, COX7C, COX8A, COX8C, COXFA4, COXFA4L2, CR1, CYC1, CYCS, ECHDC3, EIF2AK3, ERN1, FADD, FAS, FERMT2, GAPDH, GATA1, GNAQ, GRIN1, GRIN2A, GRIN2B, GRIN2C, GRIN2D, GRN, GSK3B, HAVCR2, HFE, HLA-DRB1, HSD17B10, IDE, IL1B, ITPR1, ITPR2, ITPR3, LILRB2, LPL, LRP1, MAPK1, MAPK3, MAPT, MME, MPO, MS4A4A, MT-ATP6, MT-ATP8, MT-CO1, MT-CO2, MT-CO3, MT-CYB, NAE1, NCK2, NCSTN, NDUFA1, NDUFA10, NDUFA2, NDUFA3, NDUFA5, NDUFA6, NDUFA7, NDUFA8, NDUFA9, NDUFAB1, NDUFB1, NDUFB10, NDUFB2, NDUFB3, NDUFB4, NDUFB5, NDUFB6, NDUFB7, NDUFB8, NDUFB9, NDUFC1, NDUFC2, NDUFS1, NDUFS2, NDUFS3, NDUFS4, NDUFS5, NDUFS6, NDUFS7, NDUFS8, NDUFV1, NDUFV2, NDUFV3, NOS1, NOS3, NTN5, NYAP1, PICALM, PLAU, PLCB1, PLCB2, PLCB3, PLCB4, PPP3CA, PPP3CB, PPP3CC, PPP3R1, PPP3R2, PSEN1, PSEN2, PSENEN, RABEP1, RIN3, RYR3, SCIMP, SDHA, SDHB, SDHC, SDHD, SHARPIN, SNCA, SORL1, TMEM106B, TNF, TNFRSF1A, TNIP1, TREM2, UQCR10, UQCR11, UQCRB, UQCRC1, UQCRC2, UQCRFS1, UQCRH, UQCRHL, UQCRQ, USP6NL, ZCWPW1
Column: pbio.3002702.s011.xlsx-AD_genes-Table_S6_Genes_associated_with_Alzheimer_s_disease

Genes (24): ABCD1, CAD, CDK2, CFLAR, COL4A5, COL6A2, HADHA, HSD17B14, ISG15, KLF4, LRP5, NKX2-5, PARP9, PHYKPL, SIX3, SLC19A3, SLC22A5, SLC25A17, SLC27A1, SLC35H1, TAT, TRAF1, TRAF2, TTN
Column: pbio.3002702.s012.xlsx-AD_GOH_up-regDEG-Table_S7a_up-regulated_DEGs_and_gain-of-hubness_GOH_genes_in_each_cell_type_of_Alzheimer_s_disease

Genes (337): ABHD18, ACACB, ACOT11, ACYP2, ADAM12, ADCY2, ADCY9, ADGRL3, AEBP1, AFDN, AFF1, AFG1L, AGAP1, AHNAK, AKAP12, AKAP6, ALDH1A1, ALDH1L1, ANKRD11, ANOS1, ARHGAP26, ARHGAP35, ARHGEF3, ARMH1, ARMH3, ARMH4, ATP2B4, ATP5F1C, ATP5MC2, ATP9A, B3GLCT, BABAM2, BAIAP2, BAZ1B, BCL6, BCLAF3, BICD1, BICRAL, BNIP3L, BORCS5, BRD4, BTBD8, BTBD9, CACNA1C, CARMIL1, CATSPER2, CCDC191, CCND3, CCNH, CD44, CDH23, CDH4, CDKL1, CDR2, CEP126, CHI3L1, CHPT1, CHST11, CLIC4, CLIP1, CLIP2, CMIP, CNN3, CNTNAP3, CNTNAP3B, COBL, COL19A1, COL27A1, COLEC12, COP1, CPLANE1, CREB5, CTNNA3, CTNND1, CTXND1, CUX1, CYSTM1, DAAM1, DAB1, DDR2, DGKB, DGKG, DGLUCY, DIP2B, DIP2C, DNM3, DNMT3A, DOP1A, DST, DTNA, ECE1, ECPAS, EEF2K, EGLN3, EIF3E, ELF2, ELL2, EMSY, ENSA, EPB41L1, ERBIN, EVA1C, EYA2, FAM107A, FAM120B, FAM168A, FAM20C, FBH1, FKBP5, FOXO1, FRMD5, FYN, GAB2, GAN, GAREM1, GDAP1, GLI2, GLIS3, GMPR, GNA12, GNA14, GNG7, GPRC5B, GRAMD2B, GRK3, GSE1, GYG2, HDGFL3, HGF, HIF3A, HRH1, IL1RAPL1, IQCJ-SCHIP1, IRS2, ITGB4, ITPKB, ITPRID2, KAZN, KCND3, KCNN3, KIAA0232, KIAA1671, KLHL23, KMT5B, KYAT1, LARGE1, LDAH, LHFPL6, LMNTD1, LONP2, LPP, LRMDA, LSAMP, MACF1, MAN1C1, MAOB, MAP3K14, MAP3K20, MAP4, MAP7, MAPK4, MAPRE2, MARK3, MATN2, MCF2L2, MFHAS1, MGLL, MIA2, MIB1, MIGA1, MINDY2, MINDY3, MKRN3, MOB3B, MOSMO, MRAS, MRTFA, MRTFB, MTERF1, MTREX, MYRIP, NAV2, NBDY, NECTIN3, NFAT5, NFIC, NIPSNAP2, NKAIN2, NMD3, NPAS2, NR6A1, NRDC, NSD2, NSD3, NTRK3, NUDT3, NUP58, NWD1, NXN, ODR4, OGA, OLFM2, OSBPL11, OSMR, OTUD7B, PABPN1, PACS1, PADI2, PALLD, PARD3, PATJ, PCLO, PCNX1, PCNX2, PCNX4, PDE4DIP, PHACTR3, PHF21B, PIP4K2A, PIP4P2, PIR, PITPNC1, PITPNM2, PLCE1, PLEKHA5, PLP1, PLPP1, PLPP3, PPCDC, PPFIA2, PPP4R3A, PPP4R3B, PRKCA, PRKN, PRKRIP1, PRRC2B, PRXL2A, PTCHD1, PTPA, PTPRJ, PUM3, RAB10, RAD9A, RASGEF1B, RELCH, RETREG1, RFTN1, RFX2, RFX4, RGL1, RIPOR2, RNF19A, RNF220, RPS6KA2, RUBCN, RYR3, SAMD4A, SAMTOR, SELENOO, SELENOW, SEM1, SERINC5, SGK3, SH3PXD2A, SH3PXD2B, SHLD2, SHTN1, SIPA1L1, SIPA1L3, SLC35E3, SLC39A11, SLC7A2, SLC9A9, SLCO3A1, SLF2, SORBS1, SORCS2, SORT1, SPACA6, SPART, SPOCK1, SRSF4, ST6GAL1, ST8SIA1, STAT3, STMP1, SUMF1, SYNM, SYT17, TAF1D, TANC1, TBL1X, TENM4, TENT2, TIAM2, TLN2, TMEM94, TMTC1, TNRC6A, TNRC6C, TNS1, TOGARAM1, TOGARAM2, TPD52L1, TPST1, TRIO, TRRAP, TSLIG1, TSPOAP1, TTLL7, TUT4, TUT7, UBXN2A, UNC5C, UPP2, USP54, VPS26C, VPS50, VPS53, VSIR, WAPL, WASHC3, WASHC4, WHRN, ZBTB16, ZBTB35, ZBTB37, ZBTB7C, ZFHX3, ZFYVE28, ZNF235, ZNF345, ZNF586, ZNF654, ZNF91, ZNF98, ZSCAN5A
Column: pbio.3002702.s012.xlsx-AD_GOH_up-regDEG-Unnamed_2

Genes (157): ABCA3, ABCA7, ABCB1, ABCB4, ABCG8, ACAD9, ACSF3, AFG3L2, AKT2, ALDH3A2, ALMS1, APP, ASH1L, ATG12, ATP5F1A, ATP5F1B, ATP5F1D, ATP5F1E, ATP5ME, ATP5PB, ATP5PD, ATRX, ATXN10, BRAF, BRD4, BRD9, BRDT, CA3, CACNA1D, CACNA1S, CACNG2, CACNG8, CAMK2D, CARM1, CARS2, CDC73, CDKAL1, CEP164, CEP290, CHD8, COMT, COX7A2L, CSNK1D, CSNK1E, CSNK1G2, CTCF, CUL1, DAP3, DCLK3, DDB1, DHX8, DMPK, DNA2, DNAJC11, DRC1, DYRK1A, EARS2, ECSIT, EP300, EZH1, GRB2, GRIA1, GRIA4, HDAC4, HSPA9, HUWE1, IFT38, IFT43, IFT52, IFT81, IGF1R, INO80, KCND2, KCNH4, KDM2A, LATS1, MAP2K2, MAP3K10, MAP3K20, MAP3K3, MAP4K2, MAP4K3, MAPK3, MAPK8, MARK2, MARK3, MARK4, MAST1, MBNL1, ME2, ME3, MECP2, MIPEP, MRE11, MRM2, MTG2, NEK4, NSD1, NSUN6, NUP153, PABPC1, PEX7, PIK3CB, POLG, PRKACA, PRKCZ, PRKD2, PRPF3, PRPF8, RACK1, RAD18, RAF1, RBBP4, RBBP5, RMI2, RNF8, ROCK1, RPA1, RTN4IP1, RUVBL2, SCP2, SDHC, SETD2, SETDB1, SHANK1, SIN3A, SLC22A6, SLC25A26, SLC27A2, SLC27A5, SLC37A1, SLC38A7, SLC43A2, SLC7A9, SMARCA2, SMC6, SSBP1, STK11, STK24, TARS2, TBC1D5, TG, TLK2, TRAF2, TTBK2, U2AF2, UBE2I, ULK1, ULK2, USP18, USP34, USP7, VARS2, WDR5, WRN, XRCC5, XRN1
Column: pbio.3002702.s012.xlsx-AD_GOH_up-regDEG-Unnamed_3

Genes (10): BPTF, CACNA1A, CATSPER2, GRIN1, INPP4B, NSD3, PRKG1, SGK3, SHANK2, SLC22A10
Column: pbio.3002702.s012.xlsx-AD_GOH_up-regDEG-Unnamed_4

Genes (241): ABHD18, ABLIM2, ABR, ACOT11, ADD2, ADGRL3, AEBP2, AFDN, AFG1L, AGAP1, AKAP9, ANKRD11, ANKRD36B, ANKRD7, ARMH3, ARMH4, ATP2B4, B3GLCT, BABAM2, BCLAF3, BDP1, BEX3, BICDL1, BICRAL, BNIP3L, BORCS5, BTBD8, CACNA1B, CACNA1C, CALN1, CARMIL1, CARNMT1, CCDC171, CCDC3, CCNH, CDR2, CELF4, CELF5, CEMIP2, CEP126, CERS4, CFAP161, CFAP299, CNTNAP5, COP1, COQ8A, CPLANE1, CRTC1, CTIF, CTNNA3, CTNND1, DGKG, DGLUCY, DLGAP2, DNMT3A, DOCK10, DOP1A, DOP1B, DPYD, DRC11, ECPAS, EIPR1, ELP1, EMSY, ENSA, EPM2AIP1, ERBIN, ERO1A, ERO1B, FAM120B, GALNT17, GALNT18, GAREM1, GAS7, GDAP1, GHR, GLIS3, GOLGB1, GPC5, GREB1L, GRK3, GUCY1A1, GUCY1B1, HDGFL3, HHAT, HIBCH, HMGB1, HNRNPU, IQCJ-SCHIP1, ITPRID2, JPH4, KCND3, KCNQ2, KIRREL3, KLHL23, KMT5B, KYAT1, LARGE1, LDAH, LHFPL6, LNPK, LSAMP, LUC7L3, MACO1, MAP3K21, MAP7, MAPT, MBP, MGAT5B, MIA2, MIGA1, MINDY2, MINDY3, MOSMO, MPHOSPH8, MRTFA, MRTFB, MTERF1, MTPN, MTREX, NBDY, NECTIN3, NEXMIF, NHSL2, NIPSNAP2, NMD3, NRDC, NSD2, NSG2, NUDT3, NUP58, ODR4, OGA, OPCML, P2RX7, PABPN1, PAK5, PALM2AKAP2, PATJ, PCDH15, PCNX1, PCNX2, PCNX4, PDE10A, PDE1C, PDZD2, PIR, PLCL1, PLCXD3, PLP1, PLPP1, PLPPR5, PLXDC2, PNISR, PPP4R3A, PPP4R3B, PRAG1, PRB2, PRKN, PRKRIP1, PRRC2C, PRXL2A, PTH2R, PUM3, QKI, RAB10, RAD9A, RASGEF1B, RBM14-RBM4, RELCH, RETREG1, RFLNA, RIPOR2, RNF130, RNF220, RORA, RPS6KA2, RPS6KA5, RUBCN, SAMTOR, SCAPER, SELENOO, SELENOW, SEM1, SEMA6D, SGSM1, SHISA9, SHLD2, SHTN1, SLC35E3, SLC60A1, SLCO3A1, SLF1, SLF2, SLITRK5, SMARCA4, SNED1, SNRPN, SPART, SPIDR, SPOCK1, SPTBN4, SRSF4, SUMF1, SYN3, TAF1D, TENM2, TENM3, TENT2, TENT4B, TIAM1, TIAM2, TMEM131L, TMEM232, TMEM266, TMEM64, TMOD1, TNRC6A, TNRC6C, TOGARAM1, TOX, TRMT11, TRMT9B, TRPC6, TSHZ2, TSPOAP1, TUT4, TUT7, UBAP1L, UPP2, VPS50, WAPL, ZBTB16, ZBTB35, ZDHHC11B, ZNF586, ZNF654, ZNF675, ZNF706, ZNF91, ZSCAN5A
Column: pbio.3002702.s012.xlsx-AD_GOH_up-regDEG-Unnamed_5

Genes (71): ABCA3, ACAD9, ALDH2, ASH1L, ASH2L, ATP5F1A, ATP5F1B, ATP5F1E, ATP5MC3, ATP5PB, ATP5PD, BRD4, CA3, CACNA1C, CACNG8, CAMK2B, CARM1, CARS2, CEP164, CHD8, CNGB3, CRK, CUL1, DNMT1, ECSIT, EPB41L1, GABBR2, GABRA6, GRID2, GRIN1, GRIN2A, GRM4, HDAC1, IFT43, KCNJ14, KCNJ6, KCNQ3, KCNT1, MECP2, MRE11, NARS2, NAV1, NCOA1, NEK4, NUBPL, PAK3, PECR, PKD2, PRKACA, PRKCZ, RMI2, RYK, RYR1, SDHC, SHANK1, SHH, SLC27A1, SLC27A2, SLC27A5, SLC27A6, SLC2A9, SLC43A2, SLC6A11, SMARCA2, TRIO, TRPM5, TSC1, TSSK3, U2AF2, USP7, XRN1
Column: pbio.3002702.s012.xlsx-AD_GOH_up-regDEG-Unnamed_6

Genes (8): CACNA1A, CACNA1B, CACNA1E, CATSPER2, CSNK1E, KCNB1, KCNQ2, SHANK2
Column: pbio.3002702.s012.xlsx-AD_GOH_up-regDEG-Unnamed_7

Genes (226): ABHD18, ABR, ADARB2, ADGRL3, AEBP2, AFDN, AFF3, AFG1L, AGAP1, AKAP9, ANKRD11, ANKRD26, ANKRD30BL, ANKRD36B, ANKRD7, ARMH3, ARMH4, B3GLCT, BABAM2, BCLAF3, BICC1, BICDL1, BICRAL, BNIP3L, BORCS5, BPTF, BTBD8, CALN1, CARMIL1, CASTOR2, CCNH, CDH4, CDR2, CELF4, CELF5, CEP126, CERS4, CFAP161, CHST11, CLIP2, CMIP, COBL, COP1, COQ8A, CPLANE1, CTIF, CTNNA3, CTXND1, DENND2A, DGLUCY, DLGAP2, DOP1A, DOP1B, DPYD, ECPAS, EGFR, EIPR1, ELP1, EMSY, ENSA, EPM2AIP1, ERBIN, ERO1A, ERO1B, FAM120B, FBXO27, GALNT17, GALNT8, GAREM1, GAS7, GDAP1, GNG7, GRK3, GTF2IRD1, GUCY1A1, GUCY1B1, HDGFL3, HIBCH, HIVEP3, HMGB1, IGFL4, INSYN2B, IQCJ-SCHIP1, ITPRID2, JHY, JPH4, KCND3, KIRREL3, KLHL23, KMT5B, KYAT1, L3MBTL4, LAMA3, LARGE1, LDAH, LIPA, LNPK, LRRN2, LSAMP, LUC7L3, MACO1, MAGI3, MAP3K21, MAPT, MIA2, MIGA1, MINDY2, MINDY3, MMD2, MOSMO, MPHOSPH8, MRTFA, MRTFB, MTERF1, MTREX, MYT1L, NCKAP5, NECTIN3, NEXMIF, NFIX, NIPSNAP2, NMD3, NRDC, NSD2, NSD3, NSG2, NUDT3, NUP58, ODR4, OGA, PABPN1, PACRG, PAK5, PALM2AKAP2, PATJ, PCBP3, PCDH15, PCNX1, PCNX2, PCNX4, PCSK2, PDE10A, PIR, PKNOX2, PLP1, PLPP1, PLPPR1, PLPPR5, PNISR, PPP4R3A, PPP4R3B, PRKN, PRKRIP1, PRRC2C, PTPRN2, PUM3, RAD9A, RASGEF1B, RBFOX3, RBM25, RELCH, RETREG1, RGS12, RGS6, RIPOR2, RNF220, RUBCN, SAMTOR, SCAPER, SDK2, SELENOO, SEM1, SEZ6L, SGK3, SH3D19, SHLD2, SHTN1, SIPA1L3, SLC25A12, SLC25A48, SLC35E3, SLF1, SLF2, SLITRK5, SMARCA4, SNRPN, SPART, SRSF4, STXBP5L, SUMF1, SUSD4, SYN3, SYNE1, TAF1D, TCF20, TENM2, TENT2, TENT4B, TIAM1, TIAM2, TMEM131L, TNRC18, TNRC6A, TNRC6C, TOGARAM1, TPST1, TRMT11, TRMT9B, TSHZ2, TSPOAP1, TUT4, TUT7, UPP2, VPS50, WAPL, WASHC4, ZBTB16, ZBTB35, ZDHHC11B, ZMYND8, ZNF586, ZNF654, ZNF675, ZNF706, ZNF91, ZSCAN5A
Column: pbio.3002702.s012.xlsx-AD_GOH_up-regDEG-Unnamed_8

Genes (70): ABCC2, ACSBG1, ACSF3, AKT2, ALDH3A2, ALDH6A1, ALDH7A1, ALDH8A1, AMACR, ARID1A, ASH1L, AUH, BARD1, BRCA1, CAV3, CBR4, CENPX, CERS1, CGAS, CREBBP, CRK, CTBP2, CTCF, DNMT1, EME1, EZH1, FAN1, FUS, GABPA, GCDH, HDAC1, HDAC5, KMT2C, LIG1, MCM2, MDM2, MLH1, MRE11, MRM2, NANOG, NBR1, NSD1, NUF2, PAK4, POLD1, PRKCZ, PRPF3, QRSL1, RAF1, RPA1, RPA2, SETD7, SETDB1, SGO2, SIRT1, SLC25A17, SLC27A5, SLC27A6, SLC2A12, SP1, SQSTM1, SSBP1, TAB1, TLK2, TRIM28, TSSK3, XPC, XRCC5, YY1, ZNF274
Column: pbio.3002702.s012.xlsx-AD_GOH_up-regDEG-Unnamed_9

Genes (9): ACACB, AGO2, BPTF, HDAC4, NAV1, SGK1, SGK3, SLC27A1, TSC22D3
Column: pbio.3002702.s012.xlsx-AD_GOH_up-regDEG-Unnamed_10

Genes (290): ABCA6, ACTN4, ACYP2, ADAM12, ADAMTS18, ADAMTSL3, ADCY5, ADD1, ADIPOR2, AEBP2, AFDN, AGAP1, ANAPC16, ANKRD11, ANKRD23, ANKRD36B, APOLD1, ARHGAP23, ARMH3, ARMH4, ARRB1, ATP11A, ATXN1, B3GAT1, BABAM2, BBS2, BCL2, BCL2L1, BCL6, BCLAF3, BICRAL, BIN1, BNIP3L, BORCS5, BTBD8, C10orf90, CCDC59, CCNH, CD22, CDC14B, CDC42BPB, CDK19, CDKL1, CERS4, CHST3, CLIP2, CLMN, CLNS1A, CNNM2, COP1, CORO1C, CPLANE1, CSMD2, CUEDC1, CUX1, CYREN, DCC, DENND2A, DGLUCY, DIP2B, DIP2C, DNAJC9, DNM2, DNMT3A, DOCK1, DOCK5, DOCK9, DOP1A, DYSF, ECE1, ECPAS, EFHD1, ELAVL3, ELF2, ELMO1, ELP1, EMSY, EPM2AIP1, EPN2, ERBIN, ERI3, EVA1C, FA2H, FAM120B, FAM177A1, FAM193A, FCHO1, FCHSD2, FIGN, FKBP5, FNIP2, FOXK2, GAREM1, GAS7, GATAD2B, GDAP1, GIT1, GNAO1, GNG7, GPRC5B, GRAMD2B, GREM1, GRID1, GTF2IRD1, H2AC6, HDGFL3, HIBCH, HIP1, HNRNPU, HSPA12A, HTRA1, INSR, INSYN2B, IQCJ-SCHIP1, IRAK2, ITFG2, ITPK1, ITPR2, ITPRID2, KANK1, KAT2B, KAZN, KCNAB1, KCNMB4, KDM2A, KDM4B, KDM6A, KIF19, KIF6, KIRREL3, KLHL3, KMT5B, LARGE1, LGR5, LIPA, LRP4, LRRC1, MACO1, MAPT, MARF1, MET, MICAL3, MIGA1, MINDY2, MKRN3, MOSMO, MPHOSPH8, MRTFA, MSI2, MTERF1, MTREX, MYO18A, MYO9B, MYRIP, NBDY, NCAM1, NCAM2, NCBP3, NDE1, NDRG1, NDUFAF6, NECTIN1, NFASC, NFIA, NFIC, NFIX, NIPSNAP2, NKX6-2, NRDC, NSD2, NSD3, NUP58, ODR4, OGA, OSBP2, OTUD7A, P2RX7, PAK2, PALM2AKAP2, PCNX1, PDE7A, PDZD2, PHACTR3, PIEZO2, PIK3C2B, PIP4K2A, PLA2G4C, PLPP1, PLPP2, PLPP3, PLPPR1, PLXDC2, POLR2F, PPCDC, PPP4R3A, PPP4R3B, PPP6R2, PREX1, PRKN, PRKRIP1, PRKX, PRRC2B, PRUNE2, PTPN13, PTPRJ, PTPRM, PUM3, RAB10, RASGEF1B, RELCH, RETREG1, RFFL, RFTN2, RILPL1, RNF130, RNF220, RPS6KA5, RPTOR, SAMD4B, SELENOO, SELENOP, SELENOW, SEM1, SH3PXD2B, SHLD2, SHTN1, SIPA1L3, SLC22A23, SLC35E3, SLC39A11, SLCO3A1, SLF2, SNX30, SORCS2, SORT1, SPART, SPOCK1, SPSB1, SREBF2, SRSF4, STAG1, STAT3, SUMF1, TACC1, TAF1D, TBCD, TECPR2, TENT2, TFEB, TIAM1, TIAM2, TMEM131L, TNRC6B, TNRC6C, TOGARAM1, TOM1L2, TRMT11, TRPC4AP, TRRAP, TUT4, TUT7, UBAP1L, UBE2R2, UBE4B, UTY, VPS50, VPS53, WAPL, WASHC3, WASHC4, WASHC5, WHRN, WWOX, WWP2, ZBTB16, ZBTB35, ZBTB37, ZCCHC24, ZDHHC11B, ZER1, ZHX2, ZIC1, ZNF536, ZNF565, ZNF586, ZNF638, ZNF652, ZNF654, ZNF706, ZNF91
Column: pbio.3002702.s012.xlsx-AD_GOH_up-regDEG-Unnamed_11

Paper: PMC11798474 (part 1 of 2)
